Paper: PMC10244692
Gene lists read by software from the paper's tables and supplementary files (Rummagene). Names were converted to human gene symbols, whatever the organism studied; row order is not kept.

Column: main.pdf-1-Gene_name; main.nxml--Gene_name
Caption: genes were selected for validation using specific primers designed using Primer Premier 5.0 software (**Table 1**)  Primer sequences for RT-PCRGAPDHALDOAGPX3METTL21CTRIM63FABP3GATM
Genes (7): TRIM63, FABP3, GAPDH, ALDOA, GPX3, METTL21C, GATM
